Paper: PMC8356518
Source: Rummagene, which extracts columns of genes from supplementary tables. Genes are given as human symbols even where the study used another organism, and not in the table's order.

Column: CL2-15-e1053.nxml--State
Caption: instruction followed by 5 of vacation (called 30‐5), 45 days of instruction followed by **1**  Characteristics of studies in final sampleTNWIVATXARCASCGuamOHILCA/ID/IAAZINFLNEMS
Genes (9): AR, CASP4, CD44, COX5A, ELANE, ERMAP, FLT3LG, MTR, WHRN
